Paper: PMC12046318
Gene lists read by software from the paper's tables and supplementary files (Rummagene). Names were converted to human gene symbols, whatever the organism studied; row order is not kept.

Column: can-24-1940_supplementary_table_suppst1.xlsx-Sheet1-Supplementary_Table_1_Primer_sequences_used_for_qRT-PCR_in_this_study
Genes (25): ASL, ASS1, ATP5F1A, ATP5F1B, ATP5MC3, CHAC1, COX5A, COX7C, CPS1, GAPDH, HMOX1, IDH2, NDUFA3, NDUFAB1, NDUFB7, NDUFS2, OTC, PTGS2, SDHB, SLC25A11, SLC25A5, SLC3A2, SLC7A1, SLC7A6, UQCRC2
